Gene lists read by software from the paper's tables and supplementary files (Rummagene). Names were converted to human gene symbols, whatever the organism studied; row order is not kept.

Genes (16): AIM2, AQP8, CDC42EP3, CMPK2, CYSTM1, DTX3L, EPSTI1, GPR176, IFI44L, IFIT3, IRF7, LRBA, MX1, PARP9, PLBD1, TRIM22
Column: main.nxml--Gene_Name
Caption: other respiratory tract infections. Those DMPs mapped to 17 genes, which are listed in **Table 2**  Biological function of proteins encoded by genes associated with COVID-19 specific DMPs (source: GeneCards)IRF7MX1AIM2IFI44LPARP9IFIT3TRIM22DTX3LAQP8LRBAFLJ43663 (LINC-PINT)PLBD1EPSTI1CMPK2CDC42EP3CYSTM1GPR176

Genes (10): AIM2, CMPK2, DTX3L, EPSTI1, IFI44L, IFIT3, IRF7, MX1, PARP9, TRIM22
Column: mmc2.xlsx-Table_8-Table_8_Genes_expression_difference_between_COVID-19_and_non-COVID-19_patients; mmc2.xlsx-Table_9-Table_9_Genes_expression_difference_between_ICU_and_non-ICU_COVID-19_patients
Caption: Supplementary material

Paper: PMC9271528
